Gene lists read by software from the paper's tables and supplementary files (Rummagene). Names were converted to human gene symbols, whatever the organism studied; row order is not kept.

Genes (8): CDH1, PRR15L, AKR1B1, ESRP1, CLDN4, KRT19, PLOD2, GRHL2
Column: gkt643.nxml--Target_gene
Caption: **Table 2**  Downregulated target gene with TFBS on hypermethylated regionSMAD1FOXO1CEBPACEBPBCEBPDCEBPECEBPGCUX1PDX1PAX6IKZF1E2F1PAX3

Genes (13): CEBPE, FOXO1, CEBPG, IKZF1, E2F1, CEBPB, PAX6, PAX3, SMAD1, CEBPD, CUX1, PDX1, CEBPA
Column: gkt643.nxml--Binding_TF
Caption: **Table 2**  Downregulated target gene with TFBS on hypermethylated regionSMAD1FOXO1CEBPACEBPBCEBPDCEBPECEBPGCUX1PDX1PAX6IKZF1E2F1PAX3

Paper: PMC3794600
